Paper: PMC10939522
Gene lists read by software from the paper's tables and supplementary files (Rummagene). Names were converted to human gene symbols, whatever the organism studied; row order is not kept.

Column: medi-103-e37469-s002.docx-0-MCC
Genes (20): BST2, CTLA4, CX3CL1, DEFB4A, IL15, IL1A, IL1B, IRF9, ISG15, ISG20, LCN2, OASL, PI3, PTGS2, RNASEL, S100A12, S100A7, STAT1, TNFRSF1B, TRIM22

Column: medi-103-e37469-s002.docx-0-MNC
Genes (20): BST2, CTLA4, CX3CL1, DEFB103B, DEFB4A, IL15, IL1A, IL1B, IRF9, ISG15, ISG20, LCN2, OASL, PI3, PTGS2, RNASEL, S100A12, S100A7, STAT1, TRIM22

Column: medi-103-e37469-s002.docx-0-Degree
Genes (24): BST2, CCL8, CTLA4, CX3CL1, DEFB103B, DEFB4A, IL15, IL1A, IL1B, IRF9, ISG15, ISG20, LCN2, OASL, PDGFRB, PI3, PTGS2, RNASEL, S100A12, S100A7, STAT1, TGFB3, TNFRSF1B, TRIM22

Column: medi-103-e37469-s002.docx-0-Clustering_Coefficient
Genes (20): BST2, CTLA4, CX3CL1, DEFB103B, DEFB4A, GHR, HMOX1, IL36G, IRF9, ISG15, ISG20, LCN2, LYZ, OASL, PI3, RNASE7, RNASEL, S100A12, TNFRSF1B, TRIM22
